Paper: PMC10360078 (part 2 of 7)
Source: Rummagene, which extracts columns of genes from supplementary tables. Genes are given as human symbols even where the study used another organism, and not in the table's order.

Column: NRR-18-2482_Suppl1.pdf-116-Unnamed_0; NRR-18-2482_Suppl1.pdf-116-Unnamed_15
Caption: Differentially expressed genes identified in this study (CSCI_4w vs. sham)
Genes (9): SKP1 GOLPH3 PDE4D NR3C1 PPP2CA ARRDC3 CDH6 ARB2A RNF130

Column: NRR-18-2482_Suppl1.pdf-117-Unnamed_0; NRR-18-2482_Suppl1.pdf-117-Unnamed_15
Caption: Differentially expressed genes identified in this study (CSCI_4w vs. sham)
Genes (8): MACROH2A1 HMGXB3 TRAPPC13 ERGIC1 CSNK1A1 TCERG1 SEC24A WWC1

Column: NRR-18-2482_Suppl1.pdf-118-Unnamed_0; NRR-18-2482_Suppl1.pdf-118-Unnamed_15
Caption: Differentially expressed genes identified in this study (CSCI_4w vs. sham)
Genes (6): DBN1 BCL6 UBE3A AMOTL2 CPEB4 CD86

Column: NRR-18-2482_Suppl1.pdf-119-Unnamed_0; NRR-18-2482_Suppl1.pdf-119-Unnamed_15
Caption: Differentially expressed genes identified in this study (CSCI_4w vs. sham)
Genes (7): PDCD10 COL7A1 ARMC8 FGF12 XRN1 SLC25A36 RNF7

Column: NRR-18-2482_Suppl1.pdf-120-Unnamed_0; NRR-18-2482_Suppl1.pdf-120-Unnamed_15
Caption: Differentially expressed genes identified in this study (CSCI_4w vs. sham)
Genes (10): HES1 TFG BBX EIF1B FXR1 ABCC5 PEX5L KLHL24 CEP15 GNAI2

Column: NRR-18-2482_Suppl1.pdf-121-Unnamed_0; NRR-18-2482_Suppl1.pdf-121-Unnamed_15
Caption: Differentially expressed genes identified in this study (CSCI_4w vs. sham)
Genes (8): NKTR INO80D EIF4G1 FOXP1 SLC4A3 CLCN2 MOB1A SPCS1

Column: NRR-18-2482_Suppl1.pdf-122-Unnamed_0; NRR-18-2482_Suppl1.pdf-122-Unnamed_15
Caption: Differentially expressed genes identified in this study (CSCI_4w vs. sham)
Genes (10): FNDC4 ACTR3 TP53I3 PIKFYVE STAM2 PSMD14 LMAN2L NRBP1 NUCLEOLIN TANC1

Column: NRR-18-2482_Suppl1.pdf-123-Unnamed_0; NRR-18-2482_Suppl1.pdf-123-Unnamed_15
Caption: Differentially expressed genes identified in this study (CSCI_4w vs. sham)
Genes (9): PAPOLG AUP1 CCDC88A FN1 SPTBN1 PPM1G SNX17 GLS PCGF1

Column: NRR-18-2482_Suppl1.pdf-124-Unnamed_0; NRR-18-2482_Suppl1.pdf-124-Unnamed_15
Caption: Differentially expressed genes identified in this study (CSCI_4w vs. sham)
Genes (8): ID2 USP34 HPCAL1 GNLY FHL2 SF3B1 EHBP1 IGFBP2

Column: NRR-18-2482_Suppl1.pdf-125-Unnamed_0; NRR-18-2482_Suppl1.pdf-125-Unnamed_15
Caption: Differentially expressed genes identified in this study (CSCI_4w vs. sham)
Genes (7): DARS1 RND3 ATF2 SRSF7 BIRC6 SOS1 SLC25A12

Column: NRR-18-2482_Suppl1.pdf-126-Unnamed_0; NRR-18-2482_Suppl1.pdf-126-Unnamed_15
Caption: Differentially expressed genes identified in this study (CSCI_4w vs. sham)
Genes (7): PRRX1 AAK1 FARSB SUMO1 EPHA4 BCL9 TIA1

Column: NRR-18-2482_Suppl1.pdf-127-Unnamed_0; NRR-18-2482_Suppl1.pdf-127-Unnamed_15
Caption: Differentially expressed genes identified in this study (CSCI_4w vs. sham)
Genes (7): TNR SRSF4 RAP1A OPRD1 EDEM3 KCNC4 DHCR24

Column: NRR-18-2482_Suppl1.pdf-128-Unnamed_0; NRR-18-2482_Suppl1.pdf-128-Unnamed_15
Caption: Differentially expressed genes identified in this study (CSCI_4w vs. sham)
Genes (7): ASH1L SCAMP3 SFPQ RNF19B TRIM62 HDAC1 DLGAP3

Column: NRR-18-2482_Suppl1.pdf-129-Unnamed_0; NRR-18-2482_Suppl1.pdf-129-Unnamed_15
Caption: Differentially expressed genes identified in this study (CSCI_4w vs. sham)
Genes (6): PLA2G4A SMG7 FBXO2 IVNS1ABP DOCK7 DNAJC6

Column: NRR-18-2482_Suppl1.pdf-130-Unnamed_0; NRR-18-2482_Suppl1.pdf-130-Unnamed_15
Caption: Differentially expressed genes identified in this study (CSCI_4w vs. sham)
Genes (9): MYCL RIMS3 TTF2 MAP7D1 PRDM2 SRSF11 KCNQ4 PHTF1 WLS

Column: NRR-18-2482_Suppl1.pdf-131-Unnamed_0; NRR-18-2482_Suppl1.pdf-131-Unnamed_15
Caption: Differentially expressed genes identified in this study (CSCI_4w vs. sham)
Genes (8): KLHL12 RBBP5 APH1A ADGRL2 ACADM AKT3 PRPF3 KDM5B

Column: NRR-18-2482_Suppl1.pdf-132-Unnamed_0; NRR-18-2482_Suppl1.pdf-132-Unnamed_15
Caption: Differentially expressed genes identified in this study (CSCI_4w vs. sham)
Genes (11): ATP6V0B ABCD3 RSRP1 ERI3 TMED5 DR1 PRRC2C RCAN3 VAMP4 IPO13 PTBP2

Column: NRR-18-2482_Suppl1.pdf-133-Unnamed_0; NRR-18-2482_Suppl1.pdf-133-Unnamed_15
Caption: Differentially expressed genes identified in this study (CSCI_4w vs. sham)
Genes (7): OSBPL9 RCOR3 PROX1 STAG1 ARID1A KMT2A PPP1R8

Column: NRR-18-2482_Suppl1.pdf-134-Unnamed_0; NRR-18-2482_Suppl1.pdf-134-Unnamed_15
Caption: Differentially expressed genes identified in this study (CSCI_4w vs. sham)
Genes (9): HMGN3 ANKRD13C CREB1 NRP2 FILIP1 KLF7 SGIP1 PHF3 SGK1

Column: NRR-18-2482_Suppl1.pdf-135-Unnamed_0; NRR-18-2482_Suppl1.pdf-135-Unnamed_15
Caption: Differentially expressed genes identified in this study (CSCI_4w vs. sham)
Genes (8): RPN2 SPP1 SLC16A7 VAMP8 PKD2 FOXO3 CCNI FBXL5

Column: NRR-18-2482_Suppl1.pdf-136-Unnamed_0; NRR-18-2482_Suppl1.pdf-136-Unnamed_15
Caption: Differentially expressed genes identified in this study (CSCI_4w vs. sham)
Genes (9): UBE2B PCDH17 KLF12 PTBP3 SATB2 UBN1 KLF9 SENP5 UCHL3

Column: NRR-18-2482_Suppl1.pdf-137-Unnamed_0; NRR-18-2482_Suppl1.pdf-137-Unnamed_15
Caption: Differentially expressed genes identified in this study (CSCI_4w vs. sham)
Genes (7): FBXW2 RAB14 PHF19 PPP6C PTPA RAD23B SET

Column: NRR-18-2482_Suppl1.pdf-138-Unnamed_0; NRR-18-2482_Suppl1.pdf-138-Unnamed_15
Caption: Differentially expressed genes identified in this study (CSCI_4w vs. sham)
Genes (9): AREL1 IRF2BPL TTLL5 PPP4R4 MAPKAP1 TGFB3 NEK9 DENND1A YLPM1

Column: NRR-18-2482_Suppl1.pdf-139-Unnamed_0; NRR-18-2482_Suppl1.pdf-139-Unnamed_15
Caption: Differentially expressed genes identified in this study (CSCI_4w vs. sham)
Genes (9): KLHL29 RHOQ YPEL5 TSLIG3A ATAD2B ALDH6A1 RBM25 ATL2 DNMT3A

Column: NRR-18-2482_Suppl1.pdf-140-Unnamed_0; NRR-18-2482_Suppl1.pdf-140-Unnamed_15
Caption: Differentially expressed genes identified in this study (CSCI_4w vs. sham)
Genes (8): IDE MXI1 YIPF4 OGFRL1 BCL11A SLF2 PYROXD2 CUTC

Column: NRR-18-2482_Suppl1.pdf-141-Unnamed_0; NRR-18-2482_Suppl1.pdf-141-Unnamed_15
Caption: Differentially expressed genes identified in this study (CSCI_4w vs. sham)
Genes (7): HOXB8 HELLS SMNDC1 GNA13 HOXB5 KANSL1 HOXB3

Column: NRR-18-2482_Suppl1.pdf-142-Unnamed_0; NRR-18-2482_Suppl1.pdf-142-Unnamed_15
Caption: Differentially expressed genes identified in this study (CSCI_4w vs. sham)
Genes (9): DUSP1 TCP1 PCMT1 CYSTM1 ENY2 TEK KIAA1217 GRIA2 MSANTD2

Column: NRR-18-2482_Suppl1.pdf-143-Unnamed_0; NRR-18-2482_Suppl1.pdf-143-Unnamed_15
Caption: Differentially expressed genes identified in this study (CSCI_4w vs. sham)
Genes (8): KDM3B TAF12 PAIP2 ETF1 ENOX1 FAM53C HSPH1 PLXDC2

Column: NRR-18-2482_Suppl1.pdf-144-Unnamed_0; NRR-18-2482_Suppl1.pdf-144-Unnamed_15
Caption: Differentially expressed genes identified in this study (CSCI_4w vs. sham)
Genes (7): SPOP SERP1 TARDBP TMPO UTP20 EGR1 ZNF706

Column: NRR-18-2482_Suppl1.pdf-145-Unnamed_0; NRR-18-2482_Suppl1.pdf-145-Unnamed_15
Caption: Differentially expressed genes identified in this study (CSCI_4w vs. sham)
Genes (9): TBX2 PSPC1 TBC1D15 TSHZ3 LRAT LHX4 TENT4B ZMYM2 CRY2

Column: NRR-18-2482_Suppl1.pdf-146-Unnamed_0; NRR-18-2482_Suppl1.pdf-146-Unnamed_15
Caption: Differentially expressed genes identified in this study (CSCI_4w vs. sham)
Genes (9): KHDRBS1 PDS5A TMEM39B PIK3CA ZNF639 QTMAN CLCC1 ADGRB2 SLITRK3

Column: NRR-18-2482_Suppl1.pdf-147-Unnamed_0; NRR-18-2482_Suppl1.pdf-147-Unnamed_15
Caption: Differentially expressed genes identified in this study (CSCI_4w vs. sham)
Genes (8): LDB3 OCRL SV2C COPA RBBP6 ACVR2A GTF3A UBL3

Column: NRR-18-2482_Suppl1.pdf-148-Unnamed_0
Caption: Differentially expressed genes identified in this study (CSCI_4w vs. sham)
Genes (7): HNRNPA2B1 HERPUD2 ZMIZ2 ZNF644 SEPTIN7 HOXA7 NXPH1

Column: NRR-18-2482_Suppl1.pdf-148-Unnamed_15
Caption: Differentially expressed genes identified in this study (CSCI_4w vs. sham)
Genes (6): ZMIZ2 HNRNPA2B1 HERPUD2 HOXA7 ZNF644 NXPH1

Column: NRR-18-2482_Suppl1.pdf-149-Unnamed_0; NRR-18-2482_Suppl1.pdf-149-Unnamed_15
Caption: Differentially expressed genes identified in this study (CSCI_4w vs. sham)
Genes (8): DCAF10 INHBA CLTA CNTFR BICC1 ARL4A CIT TWIST1

Column: NRR-18-2482_Suppl1.pdf-150-Unnamed_0; NRR-18-2482_Suppl1.pdf-150-Unnamed_15
Caption: Differentially expressed genes identified in this study (CSCI_4w vs. sham)
Genes (7): ACOT9 RNF11 MED13L BHLHE41 TRIR CDKN2C WWP1

Column: NRR-18-2482_Suppl1.pdf-151-Unnamed_0; NRR-18-2482_Suppl1.pdf-151-Unnamed_15
Caption: Differentially expressed genes identified in this study (CSCI_4w vs. sham)
Genes (8): NR4A1 NCKAP1L KBTBD4 AMD1 PFDN5 TUBA1B IKZF4 ATPAF1

Column: NRR-18-2482_Suppl1.pdf-152-Unnamed_0; NRR-18-2482_Suppl1.pdf-152-Unnamed_15
Caption: Differentially expressed genes identified in this study (CSCI_4w vs. sham)
Genes (9): PFKFB2 PIGT RAP2C AGO2 SLPI USP45 PLP1 MORF4L2 BAZ2B

Column: NRR-18-2482_Suppl1.pdf-153-Unnamed_0; NRR-18-2482_Suppl1.pdf-153-Unnamed_15
Caption: Differentially expressed genes identified in this study (CSCI_4w vs. sham)
Genes (9): GDAP1L1 DDX27 CHD6 VAPB CHST8 PLCG1 SRSF6 IQSEC2 NCOA5

Column: NRR-18-2482_Suppl1.pdf-154-Unnamed_0; NRR-18-2482_Suppl1.pdf-154-Unnamed_15
Caption: Differentially expressed genes identified in this study (CSCI_4w vs. sham)
Genes (8): NDP WRNIP1 MRS2 USP9X STAMBP PEX6 CDKN1A TRERF1

Column: NRR-18-2482_Suppl1.pdf-155-Unnamed_0; NRR-18-2482_Suppl1.pdf-155-Unnamed_15
Caption: Differentially expressed genes identified in this study (CSCI_4w vs. sham)
Genes (7): SLC35B3 ATXN1 NRN1 SOX4 NUP153 AHNAK RUNX2

Column: NRR-18-2482_Suppl1.pdf-156-Unnamed_0; NRR-18-2482_Suppl1.pdf-156-Unnamed_15
Caption: Differentially expressed genes identified in this study (CSCI_4w vs. sham)
Genes (9): BBS2 PHAF1 SOX21 TMTC4 CNOT1 RNF113A TM9SF2 RAP2A EFNB2

Column: NRR-18-2482_Suppl1.pdf-157-Unnamed_0
Caption: Differentially expressed genes identified in this study (CSCI_4w vs. sham)
Genes (7): SEPTIN6 MED1 FOSB PPDPF BMP4 GRIA3 THOC2

Column: NRR-18-2482_Suppl1.pdf-157-Unnamed_15
Caption: Differentially expressed genes identified in this study (CSCI_4w vs. sham)
Genes (6): PPDPF THOC2 BMP4 GRIA3 FOSB MED1

Column: NRR-18-2482_Suppl1.pdf-158-Unnamed_0; NRR-18-2482_Suppl1.pdf-158-Unnamed_15
Caption: Differentially expressed genes identified in this study (CSCI_4w vs. sham)
Genes (7): GPCPD1 STK35 EML2 PANK2 SYMPK PSMF1 CENPB

Column: NRR-18-2482_Suppl1.pdf-159-Unnamed_0; NRR-18-2482_Suppl1.pdf-159-Unnamed_15
Caption: Differentially expressed genes identified in this study (CSCI_4w vs. sham)
Genes (8): EIF2S2 HNRNPR PLAGL2 BMP2 PCSK2 MAX GDF5 DYNLRB1

Column: NRR-18-2482_Suppl1.pdf-160-Unnamed_0; NRR-18-2482_Suppl1.pdf-160-Unnamed_15
Caption: Differentially expressed genes identified in this study (CSCI_4w vs. sham)
Genes (7): HECTD3 KDM5C CAPNS1 NR1D1 PSMB2 THRA RBM42

Column: NRR-18-2482_Suppl1.pdf-161-Unnamed_0; NRR-18-2482_Suppl1.pdf-161-Unnamed_15
Caption: Differentially expressed genes identified in this study (CSCI_4w vs. sham)
Genes (8): UXT SIX1 STAT5A ZNF384 AHDC1 DNAJC8 WNK4 KTN1

Column: NRR-18-2482_Suppl1.pdf-162-Unnamed_0; NRR-18-2482_Suppl1.pdf-162-Unnamed_15
Caption: Differentially expressed genes identified in this study (CSCI_4w vs. sham)
Genes (12): ZBTB1 NUP214 TMEM35A HIVEP3 HNRNPH2 OMG RHOT1 CANX HSPA2 OMD TIMM8A DLGAP5

Column: NRR-18-2482_Suppl1.pdf-163-Unnamed_0; NRR-18-2482_Suppl1.pdf-163-Unnamed_15
Caption: Differentially expressed genes identified in this study (CSCI_4w vs. sham)
Genes (10): HP1BP3 PNKD RAP1B UBR4 MACF1 BCL11B TUBA4A FBXL16 PTPN12 MASP1

Column: NRR-18-2482_Suppl1.pdf-164-Unnamed_0; NRR-18-2482_Suppl1.pdf-164-Unnamed_15
Caption: Differentially expressed genes identified in this study (CSCI_4w vs. sham)
Genes (7): ZFP36 DGCR6L EMC4 ATF4 DGCR8 CASD1 YWHAH

Column: NRR-18-2482_Suppl1.pdf-165-Unnamed_0; NRR-18-2482_Suppl1.pdf-165-Unnamed_15
Caption: Differentially expressed genes identified in this study (CSCI_4w vs. sham)
Genes (8): FOXP2 CALU LRRC4 PODXL KLHDC10 DOCK4 MKLN1 LRRC17

Column: NRR-18-2482_Suppl1.pdf-166-Unnamed_0; NRR-18-2482_Suppl1.pdf-166-Unnamed_15
Caption: Differentially expressed genes identified in this study (CSCI_4w vs. sham)
Genes (7): CHN1 MYO1B TTBK2 HOXD3 INO80 HOXD9 HAT1

Column: NRR-18-2482_Suppl1.pdf-167-Unnamed_0; NRR-18-2482_Suppl1.pdf-167-Unnamed_15
Caption: Differentially expressed genes identified in this study (CSCI_4w vs. sham)
Genes (7): COPB1 KCNC1 ALDH1A2 ICE2 PALLD SPCS3 ARPP19

Column: NRR-18-2482_Suppl1.pdf-168-Unnamed_0; NRR-18-2482_Suppl1.pdf-168-Unnamed_15
Caption: Differentially expressed genes identified in this study (CSCI_4w vs. sham)
Genes (10): ATP1B2 FGF13 RAB2B PHF20L1 ABHD17A FXR2 CCNT1 ILF3 KIF1C ARHGEF6

Column: NRR-18-2482_Suppl1.pdf-169-Unnamed_0; NRR-18-2482_Suppl1.pdf-169-Unnamed_15
Caption: Differentially expressed genes identified in this study (CSCI_4w vs. sham)
Genes (10): USHBP1 PHF10 NALF2 SAFB2 AFDN ACTN4 XPO7 MOSPD2 THEM6 SAT1

Column: NRR-18-2482_Suppl1.pdf-170-Unnamed_0
Caption: Differentially expressed genes identified in this study (CSCI_4w vs. sham)
Genes (8): UBE2M OLFM1 COL5A1 CLIP1 TAF4 CHMP2A ZSWIM6 SLC6A8

Column: NRR-18-2482_Suppl1.pdf-170-Unnamed_15
Caption: Differentially expressed genes identified in this study (CSCI_4w vs. sham)
Genes (9): CLIP1 SLC6A8 OLFM1 PRRC2B COL5A1 CHMP2A ZSWIM6 UBE2M TAF4

Column: NRR-18-2482_Suppl1.pdf-171-Unnamed_0; NRR-18-2482_Suppl1.pdf-171-Unnamed_15
Caption: Differentially expressed genes identified in this study (CSCI_4w vs. sham)
Genes (10): CASZ1 ABCB7 ACSS2 RBM39 PRR7 SYNE1 UBE4B ARHGEF9 GSE1 C1QL1

Column: NRR-18-2482_Suppl1.pdf-172-Unnamed_0; NRR-18-2482_Suppl1.pdf-172-Unnamed_15
Caption: Differentially expressed genes identified in this study (CSCI_4w vs. sham)
Genes (10): MAP1B ANKHD1 TUBG1 PSME3 SLC6A6 RPL27 UBE2D2 TRAF3 NDFIP1 RBSN

Column: NRR-18-2482_Suppl1.pdf-173-Unnamed_0; NRR-18-2482_Suppl1.pdf-173-Unnamed_15
Caption: Differentially expressed genes identified in this study (CSCI_4w vs. sham)
Genes (11): DNAJB1 SPATA6 ZNF20 KHDRBS3 SNRPA1 WDR44 PRKAB2 PPARG LRRC41 PIAS3 RARA

Column: NRR-18-2482_Suppl1.pdf-174-Unnamed_0; NRR-18-2482_Suppl1.pdf-174-Unnamed_15
Caption: Differentially expressed genes identified in this study (CSCI_4w vs. sham)
Genes (12): ANKRD17 WBP2 PTPRE ARFIP2 PNISR UBE2G1 EFR3A TBC1D14 ZRANB2 H3-3B RAN RAP1GAP2

Column: NRR-18-2482_Suppl1.pdf-175-Unnamed_0; NRR-18-2482_Suppl1.pdf-175-Unnamed_15
Caption: Differentially expressed genes identified in this study (CSCI_4w vs. sham)
Genes (7): DLG4 FLOT2 REEP2 SDF2 KDM6B EIF5A VPS13B

Column: NRR-18-2482_Suppl1.pdf-176-Unnamed_0; NRR-18-2482_Suppl1.pdf-176-Unnamed_15
Caption: Differentially expressed genes identified in this study (CSCI_4w vs. sham)
Genes (10): MTSS2 CDK8 PRMT7 KHDC4 BTBD3 XPO4 SYT11 SNAP25 VSTM2L RIN2

Column: NRR-18-2482_Suppl1.pdf-177-Unnamed_0; NRR-18-2482_Suppl1.pdf-177-Unnamed_15
Caption: Differentially expressed genes identified in this study (CSCI_4w vs. sham)
Genes (6): MYH10 DCLK1 MPRIP SLC41A1 PIK3C2B RFC3

Column: NRR-18-2482_Suppl1.pdf-178-Unnamed_0; NRR-18-2482_Suppl1.pdf-178-Unnamed_15
Caption: Differentially expressed genes identified in this study (CSCI_4w vs. sham)
Genes (11): BTG1 ATP13A3 SLF1 CSNK1G2 EPHB2 RTN3 ACTR3B AGAP3 SRRM1 MKRN1 RNF128

Column: NRR-18-2482_Suppl1.pdf-179-Unnamed_0; NRR-18-2482_Suppl1.pdf-179-Unnamed_15
Caption: Differentially expressed genes identified in this study (CSCI_4w vs. sham)
Genes (9): KRAS BMAL1 ZFC3H1 EIF2S1 MED6 DPF2 MBD2 ERG28 UNC79

Column: NRR-18-2482_Suppl1.pdf-180-Unnamed_0; NRR-18-2482_Suppl1.pdf-180-Unnamed_15
Caption: Differentially expressed genes identified in this study (CSCI_4w vs. sham)
Genes (8): MEIS2 SORT1 ARL8B EDEM1 CEPT1 SYT6 VAV3 PRPF38B

Column: NRR-18-2482_Suppl1.pdf-181-Unnamed_0; NRR-18-2482_Suppl1.pdf-181-Unnamed_15
Caption: Differentially expressed genes identified in this study (CSCI_4w vs. sham)
Genes (8): LDHA YWHAQ MYCN NAV1 KIDINS220 SPIRE1 SLC38A2 FST

Column: NRR-18-2482_Suppl1.pdf-182-Unnamed_0; NRR-18-2482_Suppl1.pdf-182-Unnamed_15
Caption: Differentially expressed genes identified in this study (CSCI_4w vs. sham)
Genes (7): SOX5 PUM1 RELCH LRP4 CDC73 KCTD1 RAB33A

Column: NRR-18-2482_Suppl1.pdf-183-Unnamed_0; NRR-18-2482_Suppl1.pdf-183-Unnamed_15
Caption: Differentially expressed genes identified in this study (CSCI_4w vs. sham)
Genes (8): ELP2 CLOCK TPP2 TPGS2 PHC2 ARGLU1 ARHGAP32 TUT4

Column: NRR-18-2482_Suppl1.pdf-184-Unnamed_0; NRR-18-2482_Suppl1.pdf-184-Unnamed_15
Caption: Differentially expressed genes identified in this study (CSCI_4w vs. sham)
Genes (9): NREP STT3A RNFT2 ETS1 TAOK3 MSI1 APC NAA35 BICDL1

Column: NRR-18-2482_Suppl1.pdf-185-Unnamed_0; NRR-18-2482_Suppl1.pdf-185-Unnamed_15
Caption: Differentially expressed genes identified in this study (CSCI_4w vs. sham)
Genes (8): DMTF1 CCDC146 SRPK2 ADGRB3 SYNCRIP SNX14 DTX1 MTO1

Column: NRR-18-2482_Suppl1.pdf-186-Unnamed_0; NRR-18-2482_Suppl1.pdf-186-Unnamed_15
Caption: Differentially expressed genes identified in this study (CSCI_4w vs. sham)
Genes (7): PHF21A GDF11 EPHA7 AKIRIN2 MAP3K7 ATP5MC2 CAPRIN1

Column: NRR-18-2482_Suppl1.pdf-187-Unnamed_0; NRR-18-2482_Suppl1.pdf-187-Unnamed_15
Caption: Differentially expressed genes identified in this study (CSCI_4w vs. sham)
Genes (9): KIAA0513 KRT7 CCT7 HNRNPA1 SEMA4F FAIM2 REPS1 DYNC1LI2 USP15

Column: NRR-18-2482_Suppl1.pdf-188-Unnamed_0; NRR-18-2482_Suppl1.pdf-188-Unnamed_15
Caption: Differentially expressed genes identified in this study (CSCI_4w vs. sham)
Genes (7): DHX9 CEP350 EIF4E2 RC3H1 CAB39 SLC9A5 STX6

Column: NRR-18-2482_Suppl1.pdf-189-Unnamed_0; NRR-18-2482_Suppl1.pdf-189-Unnamed_15
Caption: Differentially expressed genes identified in this study (CSCI_4w vs. sham)
Genes (8): REV1 PLXNC1 TGFBRAP1 ISCU EPC2 COX5B CKAP4 PCDH8

Column: NRR-18-2482_Suppl1.pdf-190-Unnamed_0; NRR-18-2482_Suppl1.pdf-190-Unnamed_15
Caption: Differentially expressed genes identified in this study (CSCI_4w vs. sham)
Genes (7): DBNL DGKB BZW2 SPRY2 EDNRB RAC1 COG3

Column: NRR-18-2482_Suppl1.pdf-191-Unnamed_0; NRR-18-2482_Suppl1.pdf-191-Unnamed_15
Caption: Differentially expressed genes identified in this study (CSCI_4w vs. sham)
Genes (9): TRA2B SRSF1 VEZF1 DCAF7 TEX2 SCN2A KAT7 CCM2 BRIP1

Column: NRR-18-2482_Suppl1.pdf-192-Unnamed_0
Caption: Differentially expressed genes identified in this study (CSCI_4w vs. sham)
Genes (9): TBR1 SAP130 BIN1 RPS6KC1 STAM GALNT5 ABI1 WDR33 MARCHF7

Column: NRR-18-2482_Suppl1.pdf-192-Unnamed_15
Caption: Differentially expressed genes identified in this study (CSCI_4w vs. sham)
Genes (8): STAM GALNT5 SAP130 RPS6KC1 WDR33 BIN1 ABI1 TBR1

Column: NRR-18-2482_Suppl1.pdf-193-Unnamed_0; NRR-18-2482_Suppl1.pdf-193-Unnamed_15
Caption: Differentially expressed genes identified in this study (CSCI_4w vs. sham)
Genes (8): NIBAN2 RALGPS1 KLF4 ECPAS DNAJC1 STXBP1 DAB2IP LRRC8A

Column: NRR-18-2482_Suppl1.pdf-194-Unnamed_0; NRR-18-2482_Suppl1.pdf-194-Unnamed_15
Caption: Differentially expressed genes identified in this study (CSCI_4w vs. sham)
Genes (7): PSMB7 GOLGA1 ANP32B PRPF4 TEX10 NCBP1 GABBR2

Column: NRR-18-2482_Suppl1.pdf-195-Unnamed_0; NRR-18-2482_Suppl1.pdf-195-Unnamed_15
Caption: Differentially expressed genes identified in this study (CSCI_4w vs. sham)
Genes (8): RPS6 LMX1B RNF38 DERL1 DNAJB5 RANBP6 ENPP2 PLAA

Column: NRR-18-2482_Suppl1.pdf-196-Unnamed_0; NRR-18-2482_Suppl1.pdf-196-Unnamed_15
Caption: Differentially expressed genes identified in this study (CSCI_4w vs. sham)
Genes (8): UQCC2 NRM HMGA1 TMEM63B TUBB2A FAM8A1 MTCH1 TFAP2A

Column: NRR-18-2482_Suppl1.pdf-197-Unnamed_0; NRR-18-2482_Suppl1.pdf-197-Unnamed_15
Caption: Differentially expressed genes identified in this study (CSCI_4w vs. sham)
Genes (8): SULF1 CPEB2 RNF121 CREBZF RAB30 FCHSD2 MMP7 THAP12

Column: NRR-18-2482_Suppl1.pdf-198-Unnamed_0; NRR-18-2482_Suppl1.pdf-198-Unnamed_15
Caption: Differentially expressed genes identified in this study (CSCI_4w vs. sham)
Genes (9): CTDSPL2 PARP6 DCUN1D5 MAP2K5 SLTM RTF1 RDX ADAM10 FNBP1L

Column: NRR-18-2482_Suppl1.pdf-199-Unnamed_0; NRR-18-2482_Suppl1.pdf-199-Unnamed_15
Caption: Differentially expressed genes identified in this study (CSCI_4w vs. sham)
Genes (9): HADHB RAB1A LRPPRC ACTR2 FBXO11 ACTR1A SELENOI DTNB MYOF

Column: NRR-18-2482_Suppl1.pdf-200-Unnamed_0; NRR-18-2482_Suppl1.pdf-200-Unnamed_15
Caption: Differentially expressed genes identified in this study (CSCI_4w vs. sham)
Genes (10): TACC2 HECW2 DNAJC13 LBX1 OLA1 ARL3 ITPRID2 ZNF365 CIRSR DUSP5

Column: NRR-18-2482_Suppl1.pdf-201-Unnamed_0; NRR-18-2482_Suppl1.pdf-201-Unnamed_15
Caption: Differentially expressed genes identified in this study (CSCI_4w vs. sham)
Genes (11): HERC3 RAP1GDS1 PCDH10 INTS14 SHF HNRNPD SECISBP2L BLTP1 SEC31A ABI2 SLC49A4

Column: NRR-18-2482_Suppl1.pdf-202-Unnamed_0; NRR-18-2482_Suppl1.pdf-202-Unnamed_15
Caption: Differentially expressed genes identified in this study (CSCI_4w vs. sham)
Genes (8): GABARAPL1 CNOT6L ETV6 G3BP2 AEBP2 TRPC3 PPP3CA MAPK8IP3

Column: NRR-18-2482_Suppl1.pdf-203-Unnamed_0; NRR-18-2482_Suppl1.pdf-203-Unnamed_15
Caption: Differentially expressed genes identified in this study (CSCI_4w vs. sham)
Genes (8): PPFIA2 GIT2 CLSTN3 NUP58 PEX5 PHLDA1 VAMP1 TPH2

Column: NRR-18-2482_Suppl1.pdf-204-Unnamed_0; NRR-18-2482_Suppl1.pdf-204-Unnamed_15
Caption: Differentially expressed genes identified in this study (CSCI_4w vs. sham)
Genes (9): MAP3K12 KANSL2 ZNF740 SMARCC2 ANKRD52 SETD1B TARBP2 GALNT6 HNRNPA1L2

Column: NRR-18-2482_Suppl1.pdf-205-Unnamed_0; NRR-18-2482_Suppl1.pdf-205-Unnamed_15
Caption: Differentially expressed genes identified in this study (CSCI_4w vs. sham)
Genes (14): LYSMD2 DENR SERF2 GTF2A2 NAA30 MDGA2 WDR20 RBM26 DCAF5 KCNH5 TCF12 MBNL2 NOVA1 MFAP1

Column: NRR-18-2482_Suppl1.pdf-206-Unnamed_0; NRR-18-2482_Suppl1.pdf-206-Unnamed_15
Caption: Differentially expressed genes identified in this study (CSCI_4w vs. sham)
Genes (12): CDAN1 IGF1R BAHD1 NCOA2 TLNRD1 TLE3 ANP32A ETFA TPM1 SRP14 DNAJA4 POLG

Column: NRR-18-2482_Suppl1.pdf-207-Unnamed_0; NRR-18-2482_Suppl1.pdf-207-Unnamed_15
Caption: Differentially expressed genes identified in this study (CSCI_4w vs. sham)
Genes (8): FURIN GLYR1 KIFC3 ZFHX3 NTRK3 DHX38 FTO CRTC3

Column: NRR-18-2482_Suppl1.pdf-208-Unnamed_0; NRR-18-2482_Suppl1.pdf-208-Unnamed_15
Caption: Differentially expressed genes identified in this study (CSCI_4w vs. sham)
Genes (9): MBTPS1 TOB1 NCOR1 COPS3 RANBP10 ZCCHC14 CDH11 SGSM2 GID4

Column: NRR-18-2482_Suppl1.pdf-209-Unnamed_0; NRR-18-2482_Suppl1.pdf-209-Unnamed_15
Caption: Differentially expressed genes identified in this study (CSCI_4w vs. sham)
Genes (10): NPEPPS ARRB2 GALNT1 ADCYAP1 CLTC ESCO1 SS18 GREB1L ASXL3 OSBPL1A

Column: NRR-18-2482_Suppl1.pdf-210-Unnamed_0; NRR-18-2482_Suppl1.pdf-210-Unnamed_15
Caption: Differentially expressed genes identified in this study (CSCI_4w vs. sham)
Genes (8): MBD1 CSNK1D ZCCHC2 SMAD4 ARK2C RNF157 MINK1 RETREG3

Column: NRR-18-2482_Suppl1.pdf-211-Unnamed_0; NRR-18-2482_Suppl1.pdf-211-Unnamed_15
Caption: Differentially expressed genes identified in this study (CSCI_4w vs. sham)
Genes (6): BRD4 DUS3L SAMD1 IGFBP4 CACNA1A GRB7

Column: NRR-18-2482_Suppl1.pdf-212-Unnamed_0; NRR-18-2482_Suppl1.pdf-212-Unnamed_15
Caption: Differentially expressed genes identified in this study (CSCI_4w vs. sham)
Genes (8): LMTK3 CTU1 RNPEPL1 APP RPL13A RPS11 RERE CARM1

Column: NRR-18-2482_Suppl1.pdf-213-Unnamed_0; NRR-18-2482_Suppl1.pdf-213-Unnamed_15
Caption: Differentially expressed genes identified in this study (CSCI_4w vs. sham)
Genes (8): RPL11 PADI1 CCN1 WDTC1 SERBP1 RPS8 EFHD2 AZIN2

Column: NRR-18-2482_Suppl1.pdf-214-Unnamed_0; NRR-18-2482_Suppl1.pdf-214-Unnamed_15
Caption: Differentially expressed genes identified in this study (CSCI_4w vs. sham)
Genes (9): LMO4 ATP1B1 ILDR2 PSMA5 STRIP1 ZNF697 POU2F1 PTPRF MTF2

Column: NRR-18-2482_Suppl1.pdf-215-Unnamed_0; NRR-18-2482_Suppl1.pdf-215-Unnamed_15
Caption: Differentially expressed genes identified in this study (CSCI_4w vs. sham)
Genes (9): HDGF USP21 LHX9 COP1 RGL1 PFDN2 SF3B4 XPR1 ABL2

Column: NRR-18-2482_Suppl1.pdf-216-Unnamed_0; NRR-18-2482_Suppl1.pdf-216-Unnamed_15
Caption: Differentially expressed genes identified in this study (CSCI_4w vs. sham)
Genes (10): SUSD4 PI4KB TPM3 UBAP2L SYT14 ANP32E DTL SNX27 RAB13 ENSA

Column: NRR-18-2482_Suppl1.pdf-217-Unnamed_0; NRR-18-2482_Suppl1.pdf-217-Unnamed_15
Caption: Differentially expressed genes identified in this study (CSCI_4w vs. sham)
Genes (10): LTAP1 KCNN3 FBXO28 GATAD2B EFNA3 ARF1 MBOAT2 CEP170 INTS3 CDC42BPA

Column: NRR-18-2482_Suppl1.pdf-218-Unnamed_0; NRR-18-2482_Suppl1.pdf-218-Unnamed_15
Caption: Differentially expressed genes identified in this study (CSCI_4w vs. sham)
Genes (9): RHOB OSR1 PLEKHA6 PARP1 HNRNPLL CALM2 CAMKMT PPFIA4 ARL8A

Column: NRR-18-2482_Suppl1.pdf-219-Unnamed_0; NRR-18-2482_Suppl1.pdf-219-Unnamed_15
Caption: Differentially expressed genes identified in this study (CSCI_4w vs. sham)
Genes (9): SLC4A10 AMMECR1L TMEFF2 GALNT13 SCN1A SLC20A1 MEIS1 VPS54 PKP4

Column: NRR-18-2482_Suppl1.pdf-220-Unnamed_0; NRR-18-2482_Suppl1.pdf-220-Unnamed_15
Caption: Differentially expressed genes identified in this study (CSCI_4w vs. sham)
Genes (8): COPS7B UBR3 CTDSP1 DLX1 UNC80 RETREG2 HSPD1 CPNE9

Column: NRR-18-2482_Suppl1.pdf-221-Unnamed_0; NRR-18-2482_Suppl1.pdf-221-Unnamed_15
Caption: Differentially expressed genes identified in this study (CSCI_4w vs. sham)
Genes (10): MED12L ATG3 DCAF1 STXBP5L CNTN4 CNOT9 TRPC1 PTPRG UBA3 RPL32

Column: NRR-18-2482_Suppl1.pdf-222-Unnamed_0
Caption: Differentially expressed genes identified in this study (CSCI_4w vs. sham)
Genes (8): ECE2 EPHA5 SNCA ANK2 CAMK2D SETD7 SLIT2 MARCHF1

Column: NRR-18-2482_Suppl1.pdf-222-Unnamed_15
Caption: Differentially expressed genes identified in this study (CSCI_4w vs. sham)
Genes (7): SNCA SETD7 SLIT2 CAMK2D EPHA5 ECE2 ANK2

Column: NRR-18-2482_Suppl1.pdf-223-Unnamed_0; NRR-18-2482_Suppl1.pdf-223-Unnamed_15
Caption: Differentially expressed genes identified in this study (CSCI_4w vs. sham)
Genes (9): RASA1 PAM SFRP2 PPIP5K2 CDH18 RPL37 FEM1C BTF3 SSBP2

Column: NRR-18-2482_Suppl1.pdf-224-Unnamed_0; NRR-18-2482_Suppl1.pdf-224-Unnamed_15
Caption: Differentially expressed genes identified in this study (CSCI_4w vs. sham)
Genes (12): FBXO38 TENM2 LRRTM2 FAM193B TTBK1 TRIM41 ZMAT2 PSD2 ARHGAP26 MMUT DDX46 RNF44

Column: NRR-18-2482_Suppl1.pdf-225-Unnamed_0; NRR-18-2482_Suppl1.pdf-225-Unnamed_15
Caption: Differentially expressed genes identified in this study (CSCI_4w vs. sham)
Genes (9): PNRC1 ZMYM4 FAXC WTAP INTS15 GNA12 PHIP RSPO3 ARHGAP18

Column: NRR-18-2482_Suppl1.pdf-226-Unnamed_0; NRR-18-2482_Suppl1.pdf-226-Unnamed_15
Caption: Differentially expressed genes identified in this study (CSCI_4w vs. sham)
Genes (9): TLK2 LUC7L2 CASK SHROOM2 TMEM168 SH3KBP1 ATXN7L1 PURB TRAPPC14

Column: NRR-18-2482_Suppl1.pdf-227-Unnamed_0; NRR-18-2482_Suppl1.pdf-227-Unnamed_15
Caption: Differentially expressed genes identified in this study (CSCI_4w vs. sham)
Genes (9): ZMYM3 OGT TAF1 HDAC8 ZNF711 SNX12 NONO KDM6A IL2RG

Column: NRR-18-2482_Suppl1.pdf-228-Unnamed_0; NRR-18-2482_Suppl1.pdf-228-Unnamed_15
Caption: Differentially expressed genes identified in this study (CSCI_4w vs. sham)
Genes (10): FRMPD3 GPC3 ATP6V1B2 GOLGA7 RBMX RPL10 ST18 HMBOX1 PRPS1 ERLIN2

Column: NRR-18-2482_Suppl1.pdf-229-Unnamed_0; NRR-18-2482_Suppl1.pdf-229-Unnamed_15
Caption: Differentially expressed genes identified in this study (CSCI_4w vs. sham)
Genes (7): RSPO2 MTDH NFIB EIF3H UHRF2 NSD3 VLDLR

Column: NRR-18-2482_Suppl1.pdf-230-Unnamed_0; NRR-18-2482_Suppl1.pdf-230-Unnamed_15
Caption: Differentially expressed genes identified in this study (CSCI_4w vs. sham)
Genes (9): ZNF462 PLPPR1 CACNA1B MRRF MINDY3 PARD3 ZEB1 HERC4 POLE3
